Source: Rummagene, which extracts columns of genes from supplementary tables. Genes are given as human symbols even where the study used another organism, and not in the table's order.

Genes (169): ABTB2, ADAM19, ADAP1, ADAR, AGGF1, ALOX15, ANO10, AQP1, ARAP1, ARMH1, ASCC1, ATG2A, ATL3, ATPAF2, B4GALT7, BATF2, BEGAIN, C1orf174, C6orf132, CAMSAP1, CAP2, CCDC126, CCL18, CCL25, CDK19, CDK5RAP3, CEBPB, CFAP45, CLC, CLPS, CLPTM1L, CNTD1, COX4I1, CYP4F3, DAB1, DAP, DAPP1, DENND2D, DENND3, DICER1, DNAH2, EEIG1, EMC1, EMC3, EPS15, EPX, ERGIC1, EVL, EVPL, FADD, FLVCR2, FOXK2, FTL, FUCA1, GAL3ST3, GAS7, GLI4, GPR132, GPR176, GPSM1, GUSB, HIVEP1, HK2, HLCS, HTT, IFRD1, IGF1R, IL20, JAZF1, JTB, KCNT2, KLF1, KLF16, KRT16, LGALS4, LMTK1, LPCAT2, LPCAT3, LPIN1, LY9, MAN2A2, MAP1S, MCM2, MDN1, MED1, MEFV, MND1, MSMP, MYBPC3, NAA25, NDUFA11, NEMP2, NEURL3, NHERF1, NHLRC4, NKPD1, NMUR1, NOLC1, NR0B2, ODAD2, OGFOD2, PACSIN1, PATJ, PDLIM1, PEAK1, PGP, PHRF1, PLEKHA1, POR, PRG2, PTGDR2, QPCT, RAB40C, RANGAP1, REXO1, RFTN1, RILP, RNASE7, RPN1, RPS6KA2, S100A9, SAMD11, SEC16B, SEMA4C, SH3GL1, SIGLEC8, SLC25A33, SLC2A1, SLC36A1, SLC38A12, SLC8B1, SPR, SRCAP, SRF, SRPK2, SSTR1, ST3GAL5, TASOR, TBC1D22A, TBCD, TESK2, TIMP2, TLDC2, TM4SF5, TMEM184A, TMEM88, TMOD3, TNFSF10, TOLLIP, TPRG1, TRRAP, TSPAN2, TTC7A, TTF1, TTLL10, TTLL6, UBE2G1, UNKL, VILL, VMP1, ZBTB32, ZBTB48, ZC3H3, ZFAND2A, ZFPM1, ZNF175, ZNF335, ZNF862, ZZEF1
Column: 41467_2023_37837_MOESM3_ESM.xlsx-Baseline_eGFR-Unnamed_3
Caption: below 0.05 and 386 CpG sites were statistically significant at FDR = 0.05 (Fig. **1**)  Supplementary Data 1

Genes (29): ABTB2, ADAP1, AKAP8L, ATG2A, ATL3, B4GALT7, CCL25, CSRNP1, DENND2D, EMC3, FLVCR2, HLF, KLF13, KRT16, MGAT5, MTHFD1L, NEMP2, NHLRC4, NOD1, PHRF1, POR, RFTN1, RPN1, SH3GL1, SLC2A1, SRF, TBC1D22A, WNT3A, ZBTB32
Column: 41467_2023_37837_MOESM5_ESM.xlsx-Baseline_eGFR-Unnamed_3
Caption: the models using the whole set of samples. In these “final” models, 64 and **3**  Supplementary Data 3

Genes (258): ABR, ABTB2, ACOT7, ADAM19, ADAP1, ADAR, ADK, AGPAT1, AHCYL2, ALOX15, AMD1, AMPD3, ANO10, ANXA2, AQP1, AQR, ARAP1, ARHGAP17, ARHGAP9, ARMH1, ARRDC2, ASCC1, ATG2A, ATL3, ATPAF2, B4GALT7, BANK1, BATF2, BDH1, BEGAIN, C11orf68, C1orf174, C6orf132, CAMSAP1, CAP2, CARS1, CCDC126, CCL18, CCL25, CD244, CD86, CDK5RAP3, CELF2, CEP85L, CHLSN, CLC, CLPS, CLPTM1L, CNTD1, COX4I1, CREBBP, CREM, CSRNP1, CTNNBIP1, CTSB, CYFIP2, CYP4F3, DAB1, DAP, DBNL, DENND2D, DENND3, DICER1, DNAH2, DOCK6, DPP3, EEIG1, ELF1, EMC3, ENG, EPB41L5, EPX, ERGIC1, EVPL, EZH2, FADD, FBXW8, FGR, FOXK2, FOXP1, FTL, FUCA1, GAL3ST3, GAS7, GLI4, GPR132, GPR176, GPSM1, GUSB, HAL, HIVEP1, HK2, HLCS, HLF, HOXC4, HPS4, HTT, IFRD1, IGF1R, IL17RE, IL20, ITGAL, JAZF1, JTB, KCNH2, KCNQ4, KCNT2, KCTD1, KLC1, KLF1, KLF13, KLF16, KLHDC7B, KRT16, KRT86, LGALS3, LGALS4, LMTK1, LPCAT2, LPIN1, LST1, LTBP1, LY9, LYSMD2, MAD1L1, MAFF, MAN2A2, MAP1S, MAP3K7CL, MAST4, MCM2, MECR, MED1, MED24, MEFV, MGAT5, MITF, MND1, MRAS, MTCL2, MTHFD1L, MYBPC3, NAA25, NCOR2, NDRG2, NDUFA10, NDUFA11, NEDD4L, NEMP2, NEURL3, NHERF1, NKPD1, NOD1, NOLC1, NR0B2, NRXN1, ODAD2, OGFOD2, OSGIN1, PACSIN1, PATJ, PCCA, PDLIM1, PEAK1, PGP, PHRF1, PISD, PLEKHA1, PLEKHG6, PMP22, PNPLA1, POR, PPARA, PPP1R18, PRG2, PRKCZ, PTGDR2, PTPN6, QPCT, RAB11FIP3, RAB40C, RANGAP1, RAP1GAP2, RFTN1, RGP1, RHBDD2, RNF41, RPN1, RPS6KA2, RPTOR, S100A9, SAMD11, SBNO2, SEMA4C, SENP7, SFMBT1, SH3GL1, SIGLEC8, SIPA1, SLC1A5, SLC25A25, SLC25A33, SLC2A1, SLC30A7, SLC36A1, SLC38A12, SLC66A1, SLC6A6, SLC8B1, SMURF1, SPR, SRF, SRPK2, SSTR1, ST3GAL5, SZT2, TASOR, TBC1D22A, TBCD, TCIRG1, TESK2, TFF2, TIMP2, TLDC2, TM4SF5, TMEM184A, TMOD3, TNFSF10, TNFSF9, TNIK, TNIP2, TOLLIP, TPRG1, TRAPPC9, TRRAP, TSPAN2, TTC7A, TTF1, TTLL10, TTLL6, UBE2G1, UBIAD1, UNKL, VILL, VMP1, WNT3A, ZBTB32, ZBTB48, ZC3H3, ZFAND2A, ZFPM1, ZNF175, ZNF219, ZNF335, ZNF621, ZNF862, ZSCAN5A, ZZEF1
Column: 41467_2023_37837_MOESM6_ESM.xlsx-baseline_eGFR-Unnamed_2
Caption: Of the 3**4**  Supplementary Data 4

Genes (56): ACOT7, AKAP12, ANK1, ANXA1, BANP, BDH2, BLK, CA6, CAB39, CADPS2, CD82, CFAP54, COL11A2, COL5A2, CREB5, DDX1, DNTT, DUS2, EMB, EOMES, EZH2, GRB10, HAPLN3, IQSEC1, KANSL2, KAZALD1, KCNAB1, KCNQ1, LRAT, MACF1, MAPK15, MKS1, MLYCD, MMRN1, NDUFB10, NDUFS6, PARP9, PHAX, PRICKLE2, PRRC2A, RNF168, RTN3, SCD5, SEC22C, SERPINF1, SLC10A2, SLC2A4, SLC37A3, SPSB1, SSTR1, SULF1, TCF7L2, TMEM67, TNIP1, UPP1, ZNF250
Column: 41467_2023_37837_MOESM6_ESM.xlsx-eGFR_slope-Unnamed_2
Caption: Of the 3**4**  Supplementary Data 4

Genes (36): ABTB2, ACOT7, AKAP12, ASCC1, BBS1, BDH1, BRF2, CAP2, CHLSN, CTNNBIP1, CTSB, DPP3, GPER1, HK2, ITGAL, KCNAB1, LPCAT3, LPIN1, LTBP1, MAD1L1, MDN1, MLYCD, MSMP, NHLRC4, NOLC1, PHRF1, POR, PTGDR2, RFTN1, SEPTIN4, SLC66A1, SPR, SRF, TLDC2, ZBTB32, ZFPM1
Column: 41467_2023_Article_37837.nxml--Annotated_gene_s
Caption: the models using the whole set of samples. In these “final” models, 64 and **3**  CpG sites in the final multisite model for eGFR slope–AKAP12SCD5PARP9DTX3LHAPLN3ANXA1IQSEC1PRICKLE2RNF168C12orf41BAT2SLC2A4DUS2LUPP1SEC22CSLC37A3COX10HSD3B7EZH2TRAPPC9SIRT2RINLTXNIPDDX1ZNF250NDUFB10BANPDNTT

Genes (28): AKAP12, ANXA1, BANP, COX10, DDX1, DNTT, DTX3L, DUS2, EZH2, HAPLN3, HSD3B7, IQSEC1, KANSL2, NDUFB10, PARP9, PRICKLE2, PRRC2A, RINL, RNF168, SCD5, SEC22C, SIRT2, SLC2A4, SLC37A3, TRAPPC9, TXNIP, UPP1, ZNF250
Column: 41467_2023_Article_37837.nxml--Gene_region_s

Paper: PMC10185566
